Paper: PMC12628513
Gene lists read by software from the paper's tables and supplementary files (Rummagene). Names were converted to human gene symbols, whatever the organism studied; row order is not kept.

Column: 12865_2025_776_MOESM2_ESM.docx-0-Unnamed_0
Genes (6): CPT1A EP300 GAPDH KAT2A SIRT5 SIRT7
